Gene lists read by software from the paper's tables and supplementary files (Rummagene). Names were converted to human gene symbols, whatever the organism studied; row order is not kept.

Genes (10): ALPL, BGLAP, BGN, DCN, ELN, FABP4, LPL, MCAM, SPARC, SPP1
Column: 13287_2015_266_MOESM1_ESM.docx-0-Gene

Paper: PMC4710006
